Paper: PMC11375548
Source: Rummagene, which extracts columns of genes from supplementary tables. Genes are given as human symbols even where the study used another organism, and not in the table's order.

Column: jcav15p5140.nxml-Table_1-GENE
Genes (7): ALKBH5, FTO, METTL14, METTL16, METTL3, VIRMA, WTAP
